Paper: PMC11611269 (part 2 of 4)
Source: Rummagene, which extracts columns of genes from supplementary tables. Genes are given as human symbols even where the study used another organism, and not in the table's order.

Column: pcbi.1012565.s001.xlsx-S1a_CpGs_by_emQTL_community-Unnamed_31
Genes (1021): ABCB6, ABCC1, ABHD15, ACADSB, ACAP1, ACER3, ACKR2, ACP5, ACSF3, ACSL5, ADAP2, ADAT1, ADCY6, ADCY7, ADD3, ADORA2A, ADSS1, AFAP1, AFF3, AGAP1, AGO2, AGPAT3, AGRN, AHI1, AHNAK, AIF1, AIFM2, AIP, AKAP13, AKNA, ALDH16A1, ALS2CL, ANKRD11, ANKRD33B, ANKRD44, ANXA11, AP2A2, APBA1, APLP2, APOBEC3D, APOBEC3F, APOBEC3G, APOL3, ARAP2, ARFGEF3, ARHGAP25, ARHGAP26, ARHGAP30, ARHGAP39, ARHGAP42, ARHGAP45, ARHGDIB, ARHGEF1, ARHGEF10, ARHGEF10L, ARHGEF11, ARHGEF3, ARHGEF4, ARHGEF7, ARID3A, ARID5A, ARMC9, ARMH1, ARPC2, ARRB2, ASAP2, ATG4D, ATG5, ATP11A, ATP2B4, ATP6V0A2, ATP8B4, ATXN1, AXIN1, B3GALT4, B3GNT6, B4GALT3, B4GALT4, BAIAP2, BANP, BATF, BCAM, BCL7A, BEST1, BICDL1, BID, BIN1, BIN2, BORCS5, BORCS8-MEF2B, BRCA2, BRF1, BTBD19, BTN3A3, BUB1, C10orf105, C11orf21, C16orf54, C17orf75, C19orf38, C1orf162, C1orf174, C22orf15, C6orf132, CA5A, CA6, CA7, CABIN1, CACNA1D, CALCOCO2, CAMTA1, CAPN3, CAPN8, CAPZB, CARD11, CARD8, CARMIL1, CASP7, CASP8, CAVIN1, CBFA2T3, CBX2, CCDC148, CCDC174, CCDC57, CCDC69, CCDC85C, CCDC88B, CCDC88C, CCDC92, CCL5, CCM2, CCNY, CCR4, CCR7, CD101, CD160, CD247, CD274, CD28, CD37, CD3D, CD40, CD47, CD5, CD52, CD58, CD6, CD79B, CD81, CD82, CD93, CDC14B, CDC16, CDC42BPB, CDC42EP1, CDH1, CDH15, CDH23, CDHR3, CDHR5, CDKN1A, CEACAM16, CEP170B, CFAP119, CFAP43, CFAP97, CFDP1, CFLAR, CHLSN, CHRNE, CHST12, CHSY1, CHURC1-FNTB, CIAPIN1, CIROZ, CISH, CLDN19, CLIC5, CLMB, CLOCK, CLPB, CLSTN1, CMC2, CMSS1, CMTM7, CNIH3, CNN2, COL4A1, COL4A2, COLEC11, COP1, CORO1A, CORO1B, CORO1C, COTL1, CPNE5, CRAMP1, CREB3L2, CRELD2, CRLF3, CSGALNACT2, CSK, CSNK1G2, CSTPP1, CTBP1, CTIF, CTNNB1, CTNNBIP1, CTTN, CUL3, CXCL16, CYBC1, CYFIP1, CYFIP2, CYP2S1, CYSTM1, CYTH1, CYTIP, DAGLB, DAPP1, DAZAP2, DBNDD1, DCK, DCST1, DDAH2, DDX10, DECR1, DEDD2, DEGS2, DENND1C, DENND2B, DENND2D, DGKZ, DHRS9, DHX34, DIP2C, DIS3L2, DMWD, DNAAF5, DNASE1L3, DNMBP, DNMT3A, DOCK1, DOCK4, DOCK8, DOCK9, DOK2, DOK3, DPY19L1, DRC4, DRC7, DRC8, DRC9, DRD4, DTNB, DTNBP1, DTWD2, DTX1, DUOXA2, DUSP10, DUSP29, E2F1, E2F3, ECE1, EDEM1, EFNB2, EGFR, EHD1, EHF, EHMT1, EIPR1, ELK3, ELOF1, EMC8, EMP2, ENDOU, ENTREP2, EP400, EPHA4, ERCC6, ERG, ETV6, EVI2B, EVL, F2R, FAM107B, FAM111A, FAM120B, FAM124B, FAM53B, FAM78A, FAM81A, FASLG, FBLN7, FBP2, FBXL18, FBXO5, FCER1G, FERMT3, FGD4, FGFR1OP2, FGR, FHOD3, FLNB, FLOT1, FLT4, FMNL1, FMNL2, FMNL3, FNBP1, FNTB, FOSL1, FOXJ2, FOXK2, FOXN3, FOXO1, FOXP1, FOXP4, FOXRED2, FRMD4A, FRMD4B, FRMD8, FYCO1, FYN, GAK, GALNT16, GALNT18, GATAD2B, GATD3, GDI2, GET1, GFOD1, GGA1, GGT1, GIPC1, GLB1, GNA12, GNAI2, GNAQ, GOLGA3, GOLIM4, GPR171, GPR18, GPR65, GPR68, GPSM3, GRAMD4, GRB10, GRK2, GRK5, GRK6, GRM6, GRN, GYPC, HBEGF, HCLS1, HCST, HDAC4, HDAC7, HEATR5B, HECA, HELZ2, HEXD, HIPK1, HIVEP2, HIVEP3, HLA-A, HLA-B, HLA-C, HLA-DMA, HLA-DPA1, HLA-DPB1, HLA-E, HLA-F, HLA-G, HNRNPF, HNRNPM, HPCAL1, HS6ST1, HSF2BP, HSF4, HSF5, HSPG2, HTT, HVCN1, ICAM3, IFFO2, IFITM1, IGFLR1, IGSF6, IKZF2, IL16, IL1RN, IL2RA, INPP4A, INPP5A, INPP5D, IQCE, IQGAP3, IRAK2, IRF1, IRF5, ISCU, ITGA11, ITGA5, ITGB2, ITGB5, ITK, ITM2C, ITPK1, ITPKB, JAK3, JARID2, JCAD, KANSL3, KCNA3, KCNIP2, KCNN3, KCNQ1, KCTD5, KCTD7, KDM4B, KIAA0040, KIAA1614, KIAA1671, KIAA2012, KICS2, KIF13A, KIF7, KLHL21, KLHL29, KLHL33, KLHL36, KLHL6, KMO, KSR1, LAG3, LAMA5, LASP1, LAT, LAX1, LCK, LCN8, LCP1, LCP2, LDLRAD2, LDLRAD3, LDLRAP1, LETM1, LGALS12, LGMN, LHFPL2, LHPP, LIAT1, LIMA1, LIMD2, LIME1, LIMK1, LLGL2, LMAN2, LMF1, LMNB2, LOXL1, LPAR1, LPCAT1, LPCAT2, LPXN, LRP11, LRP3, LRRC17, LRRC43, LRRC47, LSM2, LSP1, LTA, LTB, LTBP1, LTBP3, LY86, LY96, LYL1, LYN, MACF1, MACROH2A1, MAD1L1, MADD, MAN1C1, MANBAL, MAP1LC3B2, MAP2K2, MAP3K1, MAP3K11, MAP3K20, MAP3K5, MAP3K6, MAP4K2, MAP4K4, MAPKAPK2, MAPT, MARCHF3, MARCHF4, MARCHF8, MARK3, MAST3, MAX, MB, MCF2L, MCIDAS, MCM2, MCRS1, MED12L, METAP1D, METTL9, MFNG, MFSD12, MGAT4B, MGLL, MGRN1, MIB2, MIDEAS, MINDY1, MNAT1, MNMIP1, MOB3A, MORN3, MPHOSPH9, MPIG6B, MRC2, MSH3, MSI2, MTCL2, MTSS1, MTSS2, MXD3, MYB, MYCBP2, MYO1A, MYO1C, MYO1D, MYO1G, MZB1, NACA, NACC2, NADSYN1, NAGK, NAPA, NAV2, NBPF20, NBPF8, NCF4, NCK2, NCKAP1L, NCLN, NCOR2, NDUFS6, NDUFS8, NEK6, NEURL3, NF1, NFATC1, NFE2L3, NFIA, NFKBIE, NFKBIL1, NIN, NLK, NLRP1, NME6, NMRAL1, NOD1, NOD2, NOP14, NOP53, NOSIP, NR1D1, NR1I2, NR2F1, NRROS, NRXN2, NTAN1, NUDT1, NUP153, NUP210, NUP50, OGFOD3, ORAI1, OSBPL5, OSM, P2RX1, P2RY14, PACC1, PACRG, PACS2, PAG1, PAOX, PAQR5, PARD3, PARP1, PARP10, PARVA, PASK, PCDHGC5, PCED1B, PCGF5, PCSK6, PDE6A, PDLIM2, PFDN1, PFKFB4, PGS1, PHC3, PHOSPHO2-KLHL23, PHYH, PIEZO1, PIGR, PIK3CD, PIK3IP1, PIK3R2, PIP5K1C, PITPNM2, PKN1, PLAAT2, PLAC8, PLCB2, PLCD3, PLD4, PLEC, PLEK, PLEKHA6, PLEKHA7, PLEKHH3, PLEKHJ1, PLEKHO1, PLXNA1, PLXNA2, PLXNB2, PLXND1, PMF1-BGLAP, PNKD, PNMA8B, PNP, PNPLA7, POLQ, POLR2E, POR, PPAN-P2RY11, PPFIA1, PPP1R13L, PPP1R18, PPP2R5C, PPP3CC, PPP6R1, PPP6R2, PRAM1, PREX1, PRKAR1B, PRKCA, PRKCE, PRKCZ, PRR5-ARHGAP8, PRR5L, PRTFDC1, PSD4, PSMB8, PSMB9, PSRC1, PSTPIP1, PTDSS2, PTGER4, PTGFRN, PTPN22, PTPN6, PTPN7, PTPRCAP, PTPRE, PTPRJ, PTPRU, PVRIG, PXN, RAB11FIP1, RAB27A, RAB3D, RAB3IL1, RAB8B, RAI1, RAI14, RAP1GAP2, RAPGEF1, RAPGEF6, RARA, RASA3, RASAL1, RASAL2, RASSF1, RASSF2, RASSF4, RASSF5, RBM28, RBM33, RBMS1, RBPMS, RCAN3, RCSD1, RELT, RERE, RFTN1, RGCC, RGL4, RGS1, RGS10, RGS12, RGS14, RGS19, RHBDF2, RHBDL3, RHOF, RHOG, RHOH, RIN3, RIPOR1, RNASEH2B, RNF126, RNF166, RNF167, RNF213, RNF216, RNF39, RNF44, ROBO3, ROPN1L, RPA2, RPH3AL, RPS6KA1, RPS6KA2, RPS6KB2, RPTOR, RREB1, RRP12, RSPH14, RUNX1, RUNX2, RUNX3, S1PR4, SACS, SAFB, SAMM50, SASH1, SBF1, SBNO2, SCAI, SCARF1, SCARF2, SDE2, SDF4, SELPLG, SEMA3B, SEMA5B, SEPTIN1, SEPTIN11, SEPTIN9, SERPINB9, SERPINE1, SERTAD2, SETD1A, SFSWAP, SFXN1, SGMS1, SH2B3, SH2D7, SH3BP4, SH3BP5L, SH3PXD2B, SH3RF3, SH3TC1, SHANK2, SHB, SHH, SHKBP1, SHROOM1, SHROOM3, SHTN1, SIGIRR, SIK3, SIPA1, SIRT2, SIT1, SIX2, SKI, SLA, SLA2, SLAMF8, SLC15A4, SLC22A15, SLC22A16, SLC35E2B, SLC35H1, SLC38A10, SLC38A12, SLC39A11, SLC43A2, SLC43A3, SLC5A2, SLC66A1, SLC6A1, SLC6A6, SLC75A1, SMAD7, SMG6, SMOC2, SMYD2, SMYD5, SNAP47, SNED1, SNX11, SNX20, SNX29, SOCS1, SORBS2, SORL1, SP140, SP140L, SPATA13, SPI1, SPIRE2, SPN, SPNS1, SPNS3, SPRED2, SPTBN1, SRCIN1, SRGN, SSRP1, ST3GAL1, STAP2, STAT1, STAT3, STAT5A, STIM1, STING1, STK10, STK16, STK17A, STK24, STK32C, STK4, STX1A, STX6, STX7, SUMO3, SUSD6, SYNGAP1, SYNJ2, SYS1, SYT12, TACC2, TADA3, TAGLN2, TANGO2, TAP1, TAPBPL, TASP1, TBATA, TBC1D10C, TBC1D14, TBC1D16, TBC1D20, TBC1D22A, TBC1D2B, TBC1D4, TBCD, TBPL1, TBX2, TCF7, TCF7L2, TEAD1, TENM4, TESC, TET3, TFAP2E, TG, TGFB1, TGFBR1, TGFBR2, TGFBR3, TGM5, THEMIS2, THOP1, TIAM2, TIE1, TIPE2, TJP1, TKT, TLCD3A, TLN1, TLN2, TM7SF3, TMC6, TMC8, TMEM131, TMEM131L, TMEM181, TMEM63A, TMEM64, TMX1, TNF, TNFRSF10A, TNFRSF11A, TNFRSF1A, TNFRSF1B, TNFRSF25, TNFSF10, TNFSF13B, TNFSF8, TNIP2, TNS1, TNS3, TNXB, TOM1L2, TOP1MT, TP53BP2, TP73, TPD52, TPM4, TPRA1, TPST2, TRABD, TRABD2A, TRAF1, TRAF3, TRAF3IP3, TRAF6, TRAFD1, TRAPPC9, TRERF1, TRIM4, TRIM41, TRIO, TRMT1, TRPV2, TSNARE1, TSPAN1, TSPAN14, TSPAN32, TSSK4, TTC28, TTC39A, TTC7A, TTLL10, TTN, TUBGCP3, TUT4, U2AF1L4, UBA7, UBAC2, UBALD2, UBASH3A, UBE2L3, UBE2L6, UBR4, UBXN11, UCP3, UGCG, UHRF1, UNC13B, USP10, USP20, USP25, USP36, USP7, UXS1, VAMP1, VANGL1, VAV1, VAV2, VAX2, VMP1, VOPP1, VPS13D, VWA7, WARS1, WASF2, WDPCP, WDR1, WDR37, WDR75, WDR81, WDR86, WDR89, WDR90, WIPF1, WIPI2, WNK2, WNK4, WNT3, WNT5A, XAF1, XRCC5, XXYLT1, ZAP70, ZBTB12, ZBTB2, ZBTB7B, ZC3H12D, ZC3HAV1, ZDHHC1, ZDHHC14, ZFHX3, ZFPM1, ZMIZ1, ZNF487, ZNF497, ZNF609, ZNF668, ZNF692, ZNF783, ZNF791, ZNF862, ZNRF1, ZP3, ZSCAN25

Column: pcbi.1012565.s001.xlsx-S1a_CpGs_by_emQTL_community-Unnamed_38
Genes (18): ARMC2, BANP, CAPZB, DNM2, DNM3, FAM193B, HECW1, LRRFIP1, MICAL2, OBSCN, PDGFRB, PGS1, PLK3, PRR14L, SKI, TBCD, TGFB3, TPM2

Column: pcbi.1012565.s001.xlsx-S1b_Genes_by_emQTL_community-Table_S1b_Overview_of_the_genes_in_emQTL_community_1-6
Genes (440): A1BG, A1CF, ABCB4, ABCC2, ABCC4, ABCC6, ABCG5, ACAA2, ACACB, ACADS, ACAT1, ACBD4, ACMSD, ACOX2, ACSL5, ACSM2A, ACSM2B, ACSM3, ACSS2, ACY1, ACY3, ADH1C, ADH6, ADI1, AFM, AGMAT, AGXT, AGXT2, AIFM1, AKR1C4, AKR7A3, ALDH8A1, ALDOB, ALPI, AMACR, AMBP, AMN, AMT, ANG, ANGPTL6, ANKS4B, ANXA13, ANXA4, AOC1, AOX1, APOA1, APOA2, APOB, APOBEC1, APOC1, APOC3, APOH, APOM, AQP11, AQP7, AQP9, ARG1, ASGR1, ASGR2, ASL, ATOH1, ATP7B, AZGP1, BAIAP2L2, BCL2L15, BEND7, BHMT, BHMT2, BICC1, BKGD, BPHL, C12orf75, C2, C4BPA, C4BPB, C5, C8A, C8B, C8G, CALML4, CAPN5, CARD10, CCL15, CCL20, CDH16, CDH17, CDHR2, CDHR5, CDX1, CDX2, CERS2, CES2, CES3, CFHR5, CHDH, CHST13, CLCA1, CLCN5, CLDN14, CLDN2, CLMN, CLRN3, CLYBL, COBL, CPN1, CREB3L3, CRYL1, CRYZ, CTSA, CXCL2, CYB5A, CYP2B6, CYP2C19, CYP2C9, CYP2D6, CYP2E1, CYP3A5, CYP3A7, CYP4A11, CYP4F2, CYP4F3, CYP4V2, CYP8B1, CYSTM1, DAB2, DAO, DCDC2, DDAH1, DDC, DECR2, DIO1, DMGDH, DNAJC22, DOK4, DPEP1, DPP4, DPYS, DUSP3, ECI2, EHHADH, ENAM, ENPEP, ENTPD6, EPS8L3, ERLN, ESRRA, EXOC3L4, F10, F11, F12, F13B, F2, FABP1, FAHD1, FAM149A, FBXO17, FCAMR, FGA, FGB, FGFR4, FGFRL1, FGG, FOXA2, FOXA3, FTCD, FUT4, FUT6, FXYD2, FZD5, G6PC1, GAL3ST1, GALM, GATM, GC, GCNT3, GDA, GGCX, GIPC2, GJB1, GK, GLRX, GLYAT, GLYATL1, GLYCTK, GMDS, GOT1, GPA33, GPD1, GPR35, GPT, GSR, GUCA2A, GUCA2B, GUCY2C, HAAO, HABP2, HAL, HEPH, HGD, HHLA2, HIBADH, HKDC1, HMGCS2, HNF1A, HNF1B, HNF4A, HNF4G, HOXA13, HPD, HRG, HSD17B11, HSD17B2, HSD3B7, HYAL1, IHH, IL17RB, IL32, IL6R, IMMP2L, INHBE, IRAK2, ISX, ITIH1, ITIH2, ITIH3, ITIH4, KCNE3, KHK, KLB, KLC4, KMO, KNG1, KRT20, LACTB2, LBX2, LCN12, LEAP2, LECT2, LGALS2, LGALS4, LIPC, LRRC19, LRRC31, LZTS3, MAGI1, MASP2, MBL2, MCU, MGAT4B, MIA2, MLEC, MLXIPL, MMP15, MOGAT3, MPC2, MSRB1, MST1, MTFR1, MTMR11, MUC13, MUC17, MUC3A, MYO1A, MYO7B, MYOM3, MYRF, NAT8, NEDD4L, NEK5, NHERF1, NHERF4, NLRP6, NOSTRIN, NOX1, NR0B2, NR1H4, NR1I2, NR1I3, NR5A2, OAF, OXER1, PANK1, PBLD, PCK1, PCK2, PDX1, PDZK1, PECR, PGCKA1, PHLDB2, PHYH, PIGR, PIK3AP1, PIPOX, PKHD1, PKLR, PLA1A, PLA2G12B, PLEKHA1, PLG, PLIN2, PLOD3, PLS1, PON3, POU5F1, PPARG, PPP2R1B, PRAP1, PRKAB1, PRKCA, PROC, PRODH2, PROSER1, PTPRH, RAB37, RARRES2, RBKS, RBP4, RBP5, RDH5, REG1A, REG1B, REG3A, REG4, RGN, RHPN2, RILP, RNASE4, RNF128, RNF157, RNF186, SEMA4G, SEPHS2, SEPSECS, SERPINA1, SERPINA4, SERPINA6, SERPINA7, SERPINC1, SERPIND1, SERPINF2, SGK2, SH3BGRL2, SH3TC1, SHH, SHMT1, SLC12A7, SLC13A1, SLC16A13, SLC17A1, SLC17A2, SLC17A3, SLC17A4, SLC17A9, SLC22A11, SLC22A12, SLC22A5, SLC22A7, SLC23A1, SLC25A13, SLC25A30, SLC27A5, SLC28A1, SLC2A2, SLC35C1, SLC35D2, SLC37A4, SLC39A14, SLC39A5, SLC3A1, SLC44A3, SLC47A1, SLC5A10, SLC5A9, SLC67A2, SLC6A12, SLC6A18, SLC6A19, SMIM24, SMLR1, SPINK1, SPP2, SULT1B1, SULT1C2, SULT2A1, TCF21, TFPI, TFR2, TINAG, TLDC2, TM4SF4, TM4SF5, TMBIM6, TMED6, TMEM139, TMEM140, TMEM150B, TMEM171, TMEM176A, TMEM176B, TMEM220, TMEM37, TMEM63A, TMEM82, TMPRSS6, TMT1B, TNFSF14, TOX3, TPMT, TRABD2A, TRABD2B, TRIM10, TRIM14, TRIM15, TRIM31, TRIM40, TRIM55, TRPV4, TSPAN8, TTC38, TTC39C, UGT1A1, UGT1A3, UGT1A4, UGT1A6, UGT1A8, UGT1A9, UGT2A3, UGT2B10, UGT2B11, UGT2B7, UGT3A1, UNC5CL, UNC93A, UPB1, USH1C, VIL1, VNN1, VTN, XYLB

Column: pcbi.1012565.s001.xlsx-S1b_Genes_by_emQTL_community-Unnamed_6
Genes (886): A2ML1, A4GALT, AADAC, ABCC5, ACTL6A, ACTN1, ACTR3, ADAM12, ADAM8, ADAMTSL4, ADCY3, ADH7, ADORA2B, AHNAK2, AKR1B10, ALDH3A1, ALG3, ALPP, AMMECR1, ANKLE2, ANKRD22, ANKRD65, ANLN, ANXA1, ANXA8, ANXA8L1, APEX2, APOBEC3A, APOBEC3C, AQP3, ARHGAP11A, ARHGAP11B, ARHGAP23, ARHGEF2, ARHGEF39, ARL14, ARPC1B, ARPC2, ARPC5, ARTN, ASCL2, ASF1B, ASPM, ATAD2, ATAD5, ATP10B, ATP11B, ATP1B3, AUNIP, AURKA, AURKB, B3GNT5, B4GALT4, BAK1, BATF, BAZ1A, BCL10, BCL11A, BCL11B, BCL2L12, BDKRB1, BEND3, BICD2, BIRC5, BLM, BMAL2, BNC1, BORA, BRCA1, BRCA2, BRI3BP, BRIP1, BRIX1, BST2, BUB1, BUB1B, BZW2, C18orf54, C1orf74, CA9, CALML3, CALML5, CAP1, CAPN15, CAPNS2, CAPZA1, CARD18, CARD6, CARM1, CASP10, CASP14, CASP2, CASP3, CASP4, CAV1, CAV2, CCDC138, CCDC150, CCDC18, CCL11, CCNA2, CCNB1, CCNB2, CCNE1, CCNF, CCNI2, CCT5, CD109, CD44, CD58, CD70, CDC20, CDC25A, CDC25B, CDC25C, CDC42SE1, CDC45, CDC6, CDC7, CDCA2, CDCA3, CDCA4, CDCA5, CDCA7, CDCA8, CDK1, CDK2, CDKN3, CDT1, CEACAM5, CEACAM7, CEBPG, CEL, CENPA, CENPE, CENPF, CENPH, CENPI, CENPK, CENPL, CENPM, CENPN, CENPP, CENPU, CENPW, CEP152, CEP55, CEP85, CERS3, CFHR4, CHAF1A, CHAF1B, CHEK1, CHEK2, CHRNA5, CKAP2, CKAP2L, CKAP4, CKS1B, CKS2, CLCA2, CLCA4, CLMB, CLSPN, CMIP, CMTM7, CNFN, CNOT11, COL10A1, COL17A1, COL4A6, COL7A1, COLGALT1, COX6B2, CRCT1, CSE1L, CSF2, CSK, CSTA, CSTB, CSTF2, CTHRC1, CTPS1, CTSC, CTSV, CTSZ, CXCL1, CXCL3, CXCL8, CYB5R2, CYB5R4, CYBA, CYP2C18, CYP2S1, DAPP1, DARS2, DAZAP1, DBF4, DCAF13, DCBLD1, DCLRE1B, DDIAS, DDX39A, DEFB126, DENND2C, DEPDC1, DEPDC1B, DGKA, DIAPH3, DKC1, DLGAP5, DLK2, DLX5, DMC1, DNA2, DNAH3, DOCK11, DPH2, DPP3, DPP9, DQX1, DSC3, DSCC1, DSE, DSG3, DSG4, DSN1, DTL, DTX2, DUOX1, DUOXA1, DUSP11, DUSP7, E2F2, E2F4, E2F7, E2F8, ECM1, ECT2, EDARADD, EFHD2, EFNB1, EGFL6, EHBP1L1, EHD2, EIF2S2, EIF4EBP1, EIF6, ELF4, ELK3, EME1, EMP3, ENO1, ENTREP3, EOGT, EPHX3, ERCC6L, EREG, ERN2, ESCO2, ESPL1, ETS2, ETV3, ETV6, EVC2, EXO1, EXT1, EZH2, FABP5, FAM111B, FAM25A, FANCA, FANCB, FANCD2, FANCE, FANCI, FAT2, FBXO45, FBXO5, FEN1, FERMT1, FHL3, FIRRM, FLAD1, FOSL1, FOSL2, FOXE1, FOXM1, FRMD6, FRMD8, FSAF1, FSCN1, FUT2, FUT3, FXYD5, GALNT6, GAN, GAS2L3, GATA3, GBP6, GDPD3, GEN1, GGH, GINS1, GINS2, GINS3, GINS4, GJB2, GJB4, GJB5, GJB6, GLRX3, GLS, GLTP, GM2A, GNA15, GNGT1, GNL2, GPC1, GPR15LG, GPR68, GPR87, GPSM2, GPX2, GRHL3, GRIN2D, GRK6, GSDMB, GSDMC, GSTP1, GTPBP4, GTSE1, HAPLN3, HAS3, HAUS8, HCAR2, HCAR3, HDAC2, HDGF, HELB, HELLS, HENMT1, HJURP, HMGA1, HMGA2, HMGB2, HMGB3, HMMR, HNRNPAB, HOXA1, HOXB7, HRH1, IER5, IFI16, IFI27, IFITM1, IFITM3, IGF2BP2, IKBIP, IL10RB, IL15RA, IL18, IL1A, IL1R2, IL1RN, IL20RB, IL22RA2, IL23A, IL36G, IL36RN, IL4R, IMPDH1, INCENP, INTS8, IQGAP3, IRX4, ISG15, ISG20L2, ITGA6, ITGB4, ITPKC, ITPRIP, IVL, JARID2, KAZALD1, KCNK6, KIF11, KIF14, KIF15, KIF18A, KIF18B, KIF20A, KIF20B, KIF23, KIF2C, KIF4A, KIFC1, KLF4, KLHDC7B, KLK8, KNTC1, KPNA2, KPRP, KRT13, KRT14, KRT16, KRT17, KRT4, KRT5, KRT6A, KRT6B, KRT6C, KRT74, KRT76, KRT77, KRT78, KRT9, KRTAP4-1, KYNU, LACTB, LAMA3, LAMB3, LAMP3, LBR, LDHA, LDHB, LGALS7, LGALS7B, LGALS9B, LGALS9C, LIMK2, LIN9, LIPK, LMNB1, LMNB2, LPCAT4, LRFN4, LRR1, LRRC59, LSG1, LTB4R, LTB4R2, LTBP2, LY6D, LY6K, LYAR, LYPD3, MAD2L1, MAGEA1, MAGEA10, MAGEA11, MAGEA3, MAGEA4, MAGEA6, MAGEC1, MAGEC2, MAP3K6, MAP3K8, MASTL, MCM10, MCM2, MCM3, MCM4, MCM5, MCM6, MCM7, MCM8, MELK, MICALL1, MIS18A, MIS18BP1, MKI67, MKNK1, MLKL, MMP1, MMP12, MMP13, MMP19, MMP3, MMP9, MMS22L, MND1, MOB1A, MROH6, MSN, MTA2, MTBP, MTFR2, MTHFD1L, MTHFD2, MUC16, MUC4, MUC5AC, MX1, MX2, MXD1, MYBL2, MYCL, MYD88, MYEOV, MYO19, N4BP1, NAA50, NAB2, NCAPD2, NCAPG, NCAPG2, NCAPH, NCCRP1, NDC1, NDC80, NDE1, NDRG1, NEIL3, NEK2, NFATC2IP, NFE2L3, NFKBIZ, NIP7, NIPAL4, NMI, NNMT, NOD2, NOL10, NOP58, NRARP, NSUN2, NUDCD1, NUDT15, NUF2, NUP37, NUP50, NUP62, NUP85, NUSAP1, OAS1, OAS2, OAS3, OASL, OIP5, ORC1, ORC6, OSBPL3, OSMR, OSTF1, OTULIN, P2RY6, PABPC1, PADI3, PALB2, PARD6G, PARPBP, PBK, PCNA, PCSK9, PCYT1A, PDCD10, PDPN, PDSS1, PEDS1, PGAM5, PGLYRP3, PGLYRP4, PGM2, PHF19, PHLDB3, PI3, PIAS3, PIF1, PIM1, PITX1, PKM, PKMYT1, PKP1, PLA2G2F, PLA2G4E, PLAGL2, PLAU, PLAUR, PLBD1, PLCB3, PLCH2, PLD1, PLEC, PLEKHG4, PLEKHG5, PLK1, PLK3, PLK4, PLP2, PLSCR1, PLXNA1, PMAIP1, PML, PNP, POC1A, PODNL1, POF1B, POLA2, POLD1, POLE, POLE2, POLQ, POLR1G, POP1, PPP4R1, PRC1, PRDM1, PREP, PRIM2, PROCR, PRR11, PSMA4, PSMD11, PSMD2, PSME4, PSTPIP2, PTBP1, PTBP3, PTGER4, PTHLH, PTK6, PTPN2, PTTG1, PUS1, PUS7, PYCARD, QSOX1, RAB7B, RAB8A, RACGAP1, RAD51, RAD51AP1, RAD54B, RAD54L, RAET1L, RANBP1, RAP1B, RAP2B, RAPGEFL1, RARG, RBL1, RBMS1, RCC1, RCC2, RCE1, RCOR1, RECQL4, REEP4, REL, RETNLB, RFC3, RFC4, RFWD3, RGS12, RHBDF2, RHBDL2, RIN1, RIOK1, RMI2, RNASEH1, RNF168, RNF19B, RPIA, RPP25, RPS6KA4, RPTN, RRM2, RTKN2, RUMY1, RUMY2, RUMY4, RUNX1, RUNX2, S100A10, S100A2, S100A3, S100A7, S100A7A, S100A8, S100A9, S100P, S1PR5, SACK1A, SACK1C, SACK1D, SAMD9, SASS6, SBNO2, SBSN, SCPEP1, SDCBP2, SDR16C5, SDR9C7, SEMA4B, SENP5, SERPINB1, SERPINB11, SERPINB12, SERPINB13, SERPINB2, SERPINB3, SERPINB4, SERPINB5, SERPINB7, SERPINB8, SERPINE1, SH2D2A, SH3BGRL3, SH3BP1, SH3PXD2A, SHCBP1, SHKBP1, SIRT7, SKA1, SKA3, SKP2, SLC16A3, SLC20A1, SLC25A43, SLC26A6, SLC28A3, SLC2A1, SLC2A9, SLC38A2, SLC52A2, SLC5A6, SLC7A5, SLFN13, SLFN5, SMC4, SMURF1, SNAI2, SNRPA1, SNRPB, SOWAHC, SOX15, SOX7, SP140L, SPAG5, SPC24, SPC25, SPHK1, SPINK5, SPRR1A, SPRR1B, SPRR2A, SPRR2D, SPRR2E, SPRR2F, SPRR2G, SPRR3, SQLE, SRD5A3, SRPK1, SRPX2, SRSF2, STARD5, STEAP3, STIL, STK17A, STK31, STK38, SUV39H2, SYT8, TACC3, TAGLN2, TAS2R38, TAX1BP3, TBC1D2, TBC1D31, TBC1D9, TBX1, TCAF2, TCF19, TDG, TDP1, TEAD4, TERT, TFDP1, TFRC, TGFB1, TGM1, THBD, THOC3, TICRR, TIMELESS, TINCR, TIPE1, TK1, TMC7, TMEM106A, TMEM154, TMEM40, TMEM43, TMEM45A, TMEM51, TMEM79, TMEM92, TMEM97, TMOD3, TMPO, TMPRSS11A, TMPRSS11B, TMPRSS11D, TMPRSS11F, TMSB10, TMTC3, TNFAIP2, TNFRSF18, TNFRSF25, TNFSF9, TOMM40, TONSL, TOP2A, TOPBP1, TOR4A, TP63, TP73, TPM3, TPM4, TPX2, TRA2B, TRAIP, TREM1, TRIM11, TRIM16, TRIM29, TRIM59, TRIP13, TROAP, TRPA1, TTC7A, TTF2, TTK, TTLL12, TUBA1C, TUBA4A, TUBB, TUBB6, TXN, TYMP, TYMS, UBA6, UBE2C, UBE2S, UBE2T, UCK2, UCN2, UGT1A10, UGT1A7, UHRF1, ULBP2, UMPS, UPK1B, UPK3B, UPP1, USB1, USP31, VILL, VRK1, WDHD1, WDR4, WDR43, WDR53, WDR62, WDR76, WDR77, WDR91, WFDC5, WNT10A, XAF1, XRCC2, XXYLT1, YARS2, YBX3, YWHAZ, ZBED4, ZC3H12A, ZDHHC18, ZIC2, ZNF207, ZNF267, ZNF296, ZWILCH, ZWINT
